Source: Rummagene, which extracts columns of genes from supplementary tables. Genes are given as human symbols even where the study used another organism, and not in the table's order.

Genes (9): CXCL11 CXCL10 IL6 CCL5 MIF CCL2 CXCL8 IL13 CXCL1
Column: 1477-7827-8-133.nxml--cytokines
Caption: blot arrays for cytokines (Figure 5A, Table 3) and angiogenic factors (Figure 5B, Table **4**)  Angiogenic factor profilingAng-1AngiogeninCXCL16HGFIGFBP-2IGFBP-3MMP-9PTX3TIMP-1TSP-1uPA

Genes (7): HGF MMP9 THBS1 IGFBP3 PTX3 CXCL16 TIMP1
Column: 1477-7827-8-133.nxml--angiogenic_factors
Caption: blot arrays for cytokines (Figure 5A, Table 3) and angiogenic factors (Figure 5B, Table **4**)  Angiogenic factor profilingAng-1AngiogeninCXCL16HGFIGFBP-2IGFBP-3MMP-9PTX3TIMP-1TSP-1uPA

Paper: PMC2988802
